Paper: PMC5427267
Gene lists read by software from the paper's tables and supplementary files (Rummagene). Names were converted to human gene symbols, whatever the organism studied; row order is not kept.

Column: zbc7866.nxml--Genes
Caption: p14, p15, p18, and p19 in cells with decreased NOX1 expression. As shown in **Table 2**  Expression of cell cycle genes in HT-29 cells and stable clones transfected with shRNAs normalized to 18S rRNA (×10−8)The mRNA expression levels of genes related to cell cycle progression were measured by real time RT-PCR in HT-29 parental cells and in clonal variants expressing a scrambled shRNA sequence (SC) or Nox1 shRNA (6A) during logarithmic growth in cell culture; the method is described under “Experimental procedures.” The data represent the means of triplicate determinations that varied by <15%; ND means not determinedCDKN1A (p21)CDKN1B (p27)CDKN1C (p57)CDKN2A (p16)CDKN2B (p15)CDKN2C (p18)CDKN2D (p19)CDK2CDK4CDK6SKP2E2F6E2F1RBPCNARAD51SMAD3SMAD7TGFβ1CCNA1 (cyclin A1)CCNA2CCNB1 (cyclin B1)CCNB2CCNB3CCND1 (cyclin D1)CCND2CCND3CCNE1 (cyclin E1)CCNE2CDC2CHK1CHK2ATMCDC25A
Genes (10): NOX4, DUOX2, NOX3, DUOXA2, CYBB, NOX1, DUOX1, NOXO1, NOX5, NOXA1

Column: zbc7866.nxml--Gene
Genes (21): CDK4, CCND2, PCNA, CCNA2, E2F6, CDK2, ATM, CCNB2, SMAD7, SMAD3, CDK6, SKP2, E2F1, RAD51, CHEK2, CCND3, CDC25A, CCNB3, CCNE2, CHEK1, RB1

Column: 10.1074_M116.768283_jbc.M116.768283-1.docx-0-Unnamed_0
Caption: Supplemental Data
Genes (84): JAG1, ASNS, TOX3, INSR, CA9, PAPSS2, ANPEP, TPM1, SLC27A2, GPX3, CXCR4, ITPR2, FOS, SLC3A1, SPRY2, CCL20, GPA33, AKAP7, NOX1, AKR1C1, SI, ST6GAL1, ENG, SHMT2, AGT, KCNH2, DUSP5, AZGP1, CDKN1C, FGFR4, GSTA4, SLC26A2, RAB26, HK2, IGFBP2, CEACAM7, GPD1, SLC43A1, ECM1, MYB, LGALS4, ANXA10, NR1I2, DPP4, SERPINE2, LGALS2, CFTR, DDIT4, CREB3L2, SLC11A2, HEPH, FOXA2, MGA, GNAI1, SLC5A1, AKR1B10, CCN2, ATP2A3, EFNA1, F5, MYC, KCTD12, TFRC, NDRG1, IDH2, ATP7B, BHLHE40, ANXA13, HSD17B2, PIGZ, CA12, FABP1, TFPI, TNS1, TBXAS1, PAQR5, CEACAM5, VEGFA, HMOX1, ADM, DDC, SELENOP, CDKN1A, FGFR3
